Paper: PMC4289600
Gene lists read by software from the paper's tables and supplementary files (Rummagene). Names were converted to human gene symbols, whatever the organism studied; row order is not kept.

Column: v1.xml-Table_2-Antibody
Genes (9): FCGR3B NCAM1 TNFRSF8 CD7 CD5 CD2 CD4 B3GAT1 CD8A
